Paper: PMC4039655
Source: Rummagene, which extracts columns of genes from supplementary tables. Genes are given as human symbols even where the study used another organism, and not in the table's order.

Column: 1465-9921-15-58-S1.docx-0-Gene_Symbol
Caption: FCS (2.5%) 525 mRNA were increased in expression and 680 were decreased (Additional file **1**)  Additional file 1: Table S1Up-regulated mRNAs in healthy ASM cells after stimulation with FCS. Table S2. Down-regulated mRNAs in healthy ASM cells after stimulation with FCS. Table S3. Up-regulated mRNAs in healthy ASM cells after stimulation with Dex + FCS. Table S4. Down-regulated mRNAs in healthy ASM cells after stimulation with Dex + FCS. Table S5. Baseline levels of miRNAs in healthy ASM. Table S6. lncRNAs increased in expression in healthy ASM cells after stimulation with FCS. Table S7. lncRNAs decreased in expression in healthy ASM cells after stimulation with FCS. Table S8. lncRNAs increased in expression in healthy ASM cells after stimulation with Dex + FCS. Table S9. Changes in expression of lncRNAs in healthy ASM cells after stimulation with Dex + FCS  Click here for file
Genes (463): ABCC3 ABL2 ACTA2 ACTBL2 ACTG2 ACTN1 ACTN3 ACTR2 ACTR3 ADAM19 ADAMTS4 ADAT1 AFMID ALDH1B1 ALYREF AMIGO2 ANLN AP1S3 ARHGAP11B ARHGAP27 ARHGDIB ARHGEF28 ARPC5 ARRDC4 ARSJ ASB2 ASF1B ASNS ASPM ATP8B1 AURKA BLM BOLA3 BORA BRI3BP BUB1B BYSL C11orf24 C12orf75 C1GALT1 C1QTNF12 CA6 CALM2 CAP1 CAV2 CCDC18 CCN1 CCN2 CCNB1 CCNE2 CCNYL1 CDC25A CDC45 CDCA3 CDCA5 CDCA7 CDCA8 CDCP1 CDH4 CDK1 CDT1 CENPE CENPF CENPL CENPM CENPU CEP128 CEP55 CEP72 CFL2 CHAC1 CHAC2 CHCHD3 CHORDC1 CKAP4 CLEC14A CLN6 CMTM4 CNN1 COL28A1 COQ3 CORO2A COTL1 CPAP CSAG3 CSE1L CSRP1 CTPS1 CYCS DBF4 DCAF13 DCBLD1 DDAH1 DDIAS DDX21 DDX31 DGKI DHODH DHRS3 DIAPH3 DKK1 DNAJC9 DNMT1 DOCK5 DONSON DPP3 DTL DUS2 DUSP1 DUSP14 DZIP1L E2F2 EBNA1BP2 EDARADD EDN1 EIF4EBP1 EIF5A EIPR1 ELK1 ELN ELOVL6 EMB EMG1 ENO1 ERI2 EVA1A EXOC6 EXOSC2 F3 FAM111B FAM86B1 FANCA FANCB FANCI FARSB FBXO5 FCMR FEN1 FERRY3 FGF5 FHL2 FICD FIRRM FJX1 FLNB FMN2 FOSL1 FREY1 FUBP1 FUS GABBR2 GABRP GADD45B GALE GBP1 GFI1B GGACT GGT5 GINS1 GINS3 GLIPR1 GMPPB GON7 GPATCH4 GPSM2 GREM2 GRPEL1 GTF2H3 GTF2H4 GTPBP4 GTSE1 GYS1 H2AC13 H2AC16 H2AX H3C15 HACD1 HACD2 HAND1 HAP1 HAPLN3 HAS2 HAUS8 HCFC1 HCRT HDIP1 HEG1 HIF1A HJURP HK2 HMMR HNRNPA3 HNRNPAB HOGA1 HSPA2 HSPB7 ID1 ID3 IFRD2 IL7R INTS7 IPO11 IQGAP3 ITGA1 ITGA4 ITPRIPL1 JMJD6 JPT1 KCNG4 KCNK6 KCNN4 KIF11 KIF22 KIF23 KIF2C KIF4A KLF7 KLHDC10 KLHL38 KNL1 KNSTRN KRT18 KRT19 KRT34 KRT7 KRT83 KRTAP1-5 KRTAP12-1 LARP4 LDHA LGALS8 LMNB1 LMNB2 LMO7 LNPK LOXL2 LPXN LRP8 LRRC42 LRRC59 MACIR MANF MAPRE1 MCAM MCM2 MCM3 MCM5 MEI1 MELK MGARP MID2 MILR1 MLLT11 MMP24 MND1 MRTO4 MTHFD2 MTRR MYL12A MYL6 MYLK MYO19 MZT1 NAA15 NAV3 NCAPD3 NCAPG2 NCEH1 NEXN NIPSNAP3A NLN NOP16 NOP2 NPAS1 NPPB NQO1 NSL1 NT5DC3 NT5E NUP155 NUP205 NUP35 NUP58 NUP93 NUSAP1 OC90 ODC1 OIP5 OLIG3 OPN1MW ORC6 OTULINL PAICS PAQR4 PCBD2 PDCL3 PDIA6 PDLIM5 PDSS1 PFKP PGAM5 PGM2 PI3 PIEZO1 PKD2L1 PKMYT1 PLAUR PLCB2 PNP POLA2 POLR1G POLR2D POLR3G POMP POP1 POTEE POTEF POTEM PPIF PPP1R12B PRC1 PRPS1 PRPS1L1 PSAT1 PSG3 PSMD12 PSMD14 PUS1 PUS7 PVR RAB3B RAB3IP RACGAP1 RAD18 RAD51 RAI14 RASAL1 RASAL2 RBL1 REEP1 REEP4 RFC2 RFC3 RFC4 RFC5 RGCC RGMB RHBG RNASEH1 RNASEH2A RRP15 RRS1 SACK1D SAMD4A SDF2L1 SELENOI SEMA7A SERPINB9 SERPINE1 SH2D5 SHISA3 SIPA1L3 SLC16A3 SLC16A7 SLC17A9 SLC20A2 SLC25A22 SLC25A4 SLC2A3 SLC35G2 SLC38A1 SLC45A4 SLC60A2 SLC7A1 SLC7A5 SMC2 SMC4 SNRPA1 SPAG5 SPCS3 SPOCD1 SPRED1 SPRYD7 SRM SRSF2 SRSF3 SRSF7 STAC STAMBPL1 STBD1 STEAP1 STIP1 STK17B STPG1 STRN SULF1 SUV39H2 TACC3 TAGLN TANGO6 TBC1D2 TCF19 TEAD4 TEDC1 TEDC2 THOP1 TIMELESS TIMM17A TIMM8A TIPIN TNFRSF11B TNFRSF12A TOMM34 TOP2A TPM1 TPM4 TRAIP TRMT6 TRPC4 TSLIG3A TSR1 TTF2 TTLL8 TUBA1A TUBA1B TUBA1C TUBB TUBB2A TUBB3 TUBB4B TUBB6 TUBG1 UAP1 UBE2C UBE2S UBE2T UCK2 UHRF1 UNC5A URB1 USP46 UTP15 UXS1 VASP VKORC1L1 VPS37A VRK1 WDHD1 WDR1 WDR62 WFDC1 WNT5B WSB2 YIF1B ZDHHC13 ZNF215 ZNF225 ZNF430 ZNF595 ZNF649 ZNF710 ZWILCH ZWINT

Column: 1465-9921-15-58-S1.docx-1-Gene_Symbol
Genes (511): ABCA1 ABCA7 ABCC6 ABHD14A ABI3BP ABTB1 ACBD6 ACER1 ACTRT2 ADAM8 ADAMTS10 AGPAT4 AHCYL2 AK8 ALDH1A3 ALDH3A2 ALS2CL AMOT ANKDD1A ANKRD13C ANKRD33B ANXA2R AOC2 APOC1 ARHGAP28 ARHGAP33 ARHGAP40 ARID3C ARL3 ARMCX4 ARMH1 ARRB1 ASGR1 ASIC2 ASPRV1 ATP6V1G2 BHLHE23 BMP6 BRD10 BST2 BTG1 BTG2 BTN3A1 BTN3A2 C11orf52 C12orf60 C14orf132 C14orf93 C16orf78 C17orf100 C1QL1 C2orf81 C3orf18 C5 C8G CA12 CACFD1 CAPN5 CARHSP1 CASZ1 CAVIN4 CBLN3 CCDC102A CCDC102B CCDC154 CCDC177 CCDC191 CCDC30 CCDC88C CCKAR CCL11 CCL27 CCL7 CCNG1 CD3D CD82 CDK19 CDKN1C CDKN2B CELA2B CELF2 CENPVL1 CEP68 CEP85 CFB CH25H CHADL CHRD CILP CIMAP1B CLCNKB CLDN15 CLEC12B CLEC3B CLIC2 CMYA5 COL14A1 COL24A1 COL4A5 COL9A3 CPAMD8 CPT1B CPZ CRABP2 CREBRF CRTAP CRTC1 CRYBG3 CTSF CXCL1 CXCL12 CXCL2 CYS1 CYSRT1 DBT DCAF5 DCHS1 DCST1 DDB2 DERL3 DLG4 DNAAF19 DNAH1 DNAI3 DNALI1 DNASE1L2 DNM3 DOCK4 DPT DRC10 EBF1 EFCAB7 EGR2 EPHB3 EPHX2 ERMAP ESPNL ESRRG ETFBKMT F10 FAM117B FAM13A FAM20A FAXDC2 FBXL14 FBXO15 FBXO2 FBXO24 FDXR FGD2 FGF10 FGF18 FMO5 FOLR1 FOXD4 FOXO6 FOXP2 FRAT1 FSTL5 GARIN1B GAS1 GASK1A GATAD2B GFRA1 GGA2 GLI3 GLIS1 GPR162 GPR20 GPR62 GRK4 GSAP GTF2IRD2 GXYLT2 HBA2 HCAR2 HCFC1R1 HDAC5 HECA HEXIM2 HHATL HHLA2 HIP1R HSD17B6 HSD17B8 HSPA12B HSPB2 HSPB9 HTRA3 HVCN1 ICAM4 IFIT1 IFT140 IGDCC4 IGLL1 IL17RD IL4I1 INSR IQCN ISG20 ISLR ITGB4 ITIH4 ITIH6 ITPKC JAG1 JAKMIP3 KCNK4 KHDC1 KIFC2 KIZ KLF4 KLHDC1 KLHDC9 KLHL24 KRT85 KRTAP2-1 KRTAP6-1 LAG3 LAMB3 LCN12 LDB2 LENG9 LETMD1 LGI4 LIAS LILRA4 LIPN LPAR6 LRRC10 LRRC20 LRRC24 LRRC27 LRRC73 LRRC75B LRRK2 LTBP4 LUM LYRM9 MAF MAN2A2 MAP2K6 MAPK10 MAPT MAST1 MCPH1 MDFI MED28 MEGF8 MEIG1 MFAP4 MICALL2 MMP23B MROH8 MST1 MUC8 MUSTN1 MX2 MXD4 MXI1 MXRA5 MYL4 MYLIP MYO7B MYOM1 N4BP2L1 NAIP NBEA NCAPH NEDD4L NEK11 NFATC4 NFE2 NFKBIE NFKBIZ NHLRC4 NINL NIPAL2 NKX6-3 NNAT NOTCH3 NOXA1 NPHP1 NR1H3 NR6A1 NRN1L NTN1 NTNG2 NUDT13 NUMBL NXPH3 NYNRIN OGN OLFML1 OLFML2A OR10J5 OR1K1 OR2AG2 OR51I2 OR6C74 OR6Y1 OSR2 OVGP1 OXER1 PALM PAQR6 PAQR8 PATE3 PATZ1 PAX8 PBX1 PCDHB14 PCDHB8 PCNX2 PCSK4 PCSK9 PDCD4 PDGFRA PDGFRB PDK2 PGA3 PHF21A PHF7 PIANP PIDD1 PIEZO2 PIGZ PIK3C2B PIK3IP1 PLA2R1 PLCD4 PLCL1 PLD2 PLPP1 PLPP3 PLSCR4 PLTP PLXDC1 PMPCB PNPLA7 PNRC1 POLL PPL PPP1R1B PPP1R3E PRELP PRICKLE1 PROCA1 PRRG3 PRRT1 PRRT2 PRSS36 PRXL2A PSPN PTBP2 PTGER4 PTGFRN PTPRD PTPRS PTPRU PURG QPRT RAB26 RAB7B RADIL RASA4 RASAL3 RASGEF1A RASL12 RASSF2 RASSF4 RASSF5 RAX2 RDH5 RELB RFTN2 RGL2 RGS22 RMP64 RND2 RNF112 RNF151 ROM1 RPL3L RTN4RL1 RUNX1T1 SALL2 SATB1 SCAI SCN2A SCN2B SCN7A SDCBP2 SELENBP1 SELENOP SEMA3B SEMA3F SENP6 SESN3 SETBP1 SH3D19 SHANK3 SHBG SHC2 SIRT4 SIX5 SLC13A3 SLC25A23 SLC27A3 SLC44A1 SLC5A3 SLC6A16 SLC6A17 SLC7A8 SLC9A9 SMAD1 SMOX SNAI2 SNX1 SNX21 SOD3 SPACA9 SPAG8 SPATA18 SPDYC SPMIP6 SPTBN4 SSC5D ST8SIA1 STARD10 STKLD1 STON1 SULF2 SVBP SYNE2 SYNE3 TAC3 TARS3 TBATA TBC1D10C TBC1D3B TBX4 TCEA3 TCF4 TCF7L2 TCP11L2 THAP9 THBS4 TLCD3B TLE2 TLE3 TLR2 TMEFF2 TMEM130 TMEM132A TMEM151A TMEM151B TMEM184A TMEM190 TMEM229B TMEM35A TMEM88 TMEM91 TMOD4 TMT1A TNFRSF10C TNFRSF21 TNFRSF25 TNFSF10 TNFSF9 TNNC1 TNNC2 TNXB TP53INP1 TRIM38 TRIM47 TRIM54 TSKS TSPOAP1 TSPYL2 TSSK3 TXNIP UBN2 UCN USP25 USP9X VILL VPS37D VWCE WBP1 WDFY4 WNT10B ZBTB46 ZC3H6 ZCWPW1 ZDHHC11 ZG16B ZMIZ2 ZNF177 ZNF345 ZNF354A ZNF446 ZNF524 ZNF564 ZNF575 ZNF581 ZNF606 ZNF608 ZNF821 ZNRF1 ZSCAN1

Column: 1465-9921-15-58.nxml--mRNA
Caption: Following stimulation with FCS (**2**)  Differential mRNA expression changes in healthy ASM cells after treatment with FCS or Dex + FCSMicroarray (FC)FAM71F1METTL7APLSCR4TUBB3WDFY4
Genes (5): GARIN1B PLSCR4 TMT1A TUBB3 WDFY4
